Source: Rummagene, which extracts columns of genes from supplementary tables. Genes are given as human symbols even where the study used another organism, and not in the table's order.

Genes (390): FIP1L1, SMCHD1, RBM12, SIN3A, UFD1, PSMC6, BUD23, CPSF6, ZNF326, PSPC1, PRIM1, SMARCE1, NOSIP, CDK6, SNW1, PRMT1, TRA2B, TXLNA, VPS35, DHX40, PNN, MPST, XAB2, SON, SYMPK, SART3, AAK1, CTNNBL1, PSMA3, SF3B5, XTBD1, RPL22, HNRNPR, ZNF207, CDK11A, LARP7, RAB14, CSTF3, FUS, SRSF11, PSME4, ALDOC, SRM, DNAJB11, EYA3, TRIO, KIF5B, CALD1, CPSF1, MORF4L1, TNPO1, CWC27, BAG2, ETF1, SF3B4, HNRNPAB, SMARCB1, EEF1D, PRP4K, SRSF2, PFKL, UGP2, ARID1A, TOMM70, RPS12, SKIC8, PPIL1, PRRC2A, ZFR, ACP1, CPSF7, PPP1R10, PPIB, MTHFD1, SLC4A1AP, DIDO1, EPM2AIP1, TPM1, RPL18A, RSF1, MBNL1, DDX23, SMARCD2, KIF2A, PAF1, RBM15, TXNRD1, POLR2A, PSMD14, POLR2D, GPS1, YLPM1, NELFE, CRNKL1, ANXA5, RPS6, NELFB, RCN2, DDX5, NDUFA9, BRAT1, RPA1, NACC1, METAP1, PSME2, NASP, MTREX, CKAP5, MLF2, WDR82, PSMD1, LSM3, RBM26, SNRPD1, MTAP, SAP18, RRM2B, DDX17, RNMT, DNAJC9, ARID1B, EIF4A3, ESD, GCLM, STAT1, FUBP1, NAMPT, TCERG1, ALYREF, LTA4H, MPHOSPH8, HSPA4, PRPF19, RBM10, ETV6, RTF2, HSPH1, RBX1, EIF4G2, PUF60, RRM1, VIRMA, CCDC6, UPF1, THOC2, ANLN, UBAP2L, TXNL1, HEXIM1, NUDT21, SMARCA2, POLD3, SRSF3, TRA2A, KPNA2, SUPT5H, PPM1G, DHX15, DEK, TLK2, BCAS2, ZC3H14, RANGAP1, POLDIP3, SF3B3, LUC7L2, DPF2, SRRM1, CCAR1, RPRD1B, FKBP3, CARM1, SYNCRIP, SRRM2, PHPT1, PSMB4, ACTR3, LUC7L3, RBBP7, ZCCHC8, PSME3IP1, ROCK2, ARPC1B, EIF2S1, NUDC, UBA1, IRF2BP1, TAGLN2, DDX39B, SNRPA1, PRDX6, SNRNP40, EFTUD2, EIF3G, CANX, GPKOW, SART1, CAPRIN1, SMU1, ZNF281, PPIL4, NCOR2, PFDN4, PRPF38A, PRPF4, SNRPF, SF3A1, GTF3C4, SF1, RBM39, NUP88, AP1B1, EP300, SNRNP70, MACF1, DHX16, PRPF40A, WBP11, HNRNPUL1, SF3A3, HNRNPK, MRE11, NXF1, DST, CT45A3, ZC3H11A, RBM27, MORC2, BCLAF1, TUBB3, HCFC1, SNRNP200, SMARCD1, GTF3C3, MFAP1, PAPSS2, PRKAR2A, SRSF9, SRSF6, U2SURP, PRKAR1A, BUB3, ATXN10, NBN, TAF15, DHX38, PSMC3, CHERP, CDK12, DNAJC8, NANS, ST13, TOM1, THRAP3, SAAL1, CHMP5, FABP5, PSME3, AHSA1, TOMM34, FXR1, PIN1, PSMC2, LARP4, HNRNPDL, SNRPA, RAD50, WTAP, TFG, YWHAE, CPSF2, KDM3B, PSMC4, POLR2B, PRPF31, CAV1, PPHLN1, HAT1, HSP90AA1, CTCF, ANXA11, PABPN1, DDX46, ACIN1, RNPS1, PSMD12, KHSRP, MAGOHB, RNF20, RBM17, PAFAH1B3, SAP30BP, CYRIB, SF3B1, DDX41, SUGP2, TCEA1, STRAP, PRPF6, CAVIN1, PRPF8, KIF11, CSTF1, HNRNPL, SHMT2, HNRNPH2, PPP1R8, STRN, SRSF7, NIBAN2, DCTN2, ZC3H4, SMARCC1, CPSF3, COIL, U2AF2, THOC6, RBM25, ERH, SUPT6H, SRSF1, PSMA1, PCNP, API5, TLE3, S100A16, SUB1, PPIL2, POLR3B, DAZAP1, PRDX2, SAE1, PHF3, ZMYND8, MED15, SF3B6, POLA1, ZRANB2, PLRG1, RBM8A, MAT2A, AQR, ATP6V1E1, PCBP1, COPS2, GOLGB1, VCP, OGT, DDX42, USP7, TUBB4A, TPX2, HNRNPF, AHNAK, IK, GNPDA1, PLAA, GMPS, SNRPD2, CDC5L, GTF2B, ISY1, CMPK1, SRRT, FKBP4, SSB, LSM2, POLR2C, SMS, CENPF, RNF40, SF3B2, QKI, HNRNPH1, SNRPE, MNAT1, PRPF3, AURKA, TFIP11, XPO5, COLGALT1, NSFL1C, SNRPD3, PSMD13, ZNF609, U2AF1, CSE1L, CLTA, EIF5, EWSR1
Column: JCB_201910207_TableS1.xlsx-Speckle_ratio_Top_400-Gene_names
Caption: was an overlap of 1,620–1,870 identified proteins between paired-replicate nuclear speckle (SC35) TSA-MS experiments (**Table S1**)  provides MS data  Click here for additional data file

Genes (245): NUP88, AHSA1, PSME2, LARP4, COLGALT1, CMPK1, PHPT1, DDX23, DST, SRM, SNRPD3, SRSF3, ERH, SF3A3, PRPF6, NASP, SAP30BP, THOC6, SSB, CHERP, MAGOHB, ZC3H11A, ALYREF, SF3B3, DDX42, MPST, BUB3, PPIL1, CENPF, HNRNPH1, SAAL1, XAB2, ACTR3, PRRC2A, MED15, PUF60, SART3, TLE3, PRPF40A, GOLGB1, ZC3H4, ZNF326, KDM3B, XTBD1, AURKA, ALDOC, TXNL1, UGP2, LARP7, EWSR1, CLTA, SMARCD1, RNF40, RPRD1B, DNAJC8, RBM15, POLR2B, SNRNP200, CHMP5, THRAP3, NSFL1C, ISY1, MORF4L1, FUBP1, SF3B4, KPNA2, PAF1, STRAP, NCOR2, MORC2, PPIL4, RTF2, PFKL, HSPA4, PSME3IP1, ARID1A, LSM2, NACC1, ATP6V1E1, AAK1, CCDC6, CSTF1, SAE1, RBM17, RBM27, POLR2C, PABPN1, ZFR, SRSF9, HNRNPUL1, ARID1B, RBM39, PLRG1, ROCK2, SNRPA1, SMU1, RNPS1, DHX15, RPS12, MRE11, SNRNP40, WBP11, DHX16, MBNL1, SUPT5H, SART1, PRPF8, CPSF1, PRPF38A, OGT, CPSF6, RSF1, ZC3H14, PSMD14, YLPM1, UBAP2L, RBM8A, KHSRP, PAFAH1B3, TRA2A, UPF1, SF3B5, ATXN10, SON, DDX41, U2SURP, LSM3, CAPRIN1, POLR2A, ZNF207, CDK11A, RBX1, CPSF3, SRRM2, GTF2B, SF3A1, ANXA5, TCERG1, PRPF4, BUD23, SRSF2, U2AF2, DPF2, IK, CTNNBL1, EP300, SIN3A, CT45A3, ZNF609, SF3B6, MPHOSPH8, DHX38, HNRNPF, PRP4K, PRPF19, SRSF6, CDK12, SRSF7, THOC2, SKIC8, ZMYND8, SRRM1, DDX17, RAD50, HNRNPH2, TRA2B, CCAR1, DDX39B, EPM2AIP1, MAT2A, CARM1, SRSF1, PPP1R8, TLK2, ST13, ANLN, HAT1, TFIP11, PSPC1, LUC7L3, CPSF7, PSME4, PFDN4, SNW1, MTAP, SUPT6H, PRPF3, ZNF281, PCBP1, LUC7L2, CRNKL1, PSME3, SNRNP70, NELFB, DDX46, EYA3, FIP1L1, ZCCHC8, PRPF31, CPSF2, RCN2, RBM10, SNRPE, CSTF3, PSMB4, CAVIN1, BCAS2, PRMT1, QKI, SF3B2, GPKOW, RBM12, NANS, GNPDA1, AQR, IRF2BP1, HNRNPK, SF3B1, HNRNPDL, MFAP1, KIF2A, EFTUD2, ACIN1, EIF4A3, SYMPK, HEXIM1, CDC5L, SRRT, SMARCA2, SF1, RBM25, VIRMA, PPP1R10, MLF2, SNRPD1, API5, WTAP, U2AF1, POLDIP3, BCLAF1, NOSIP, SAP18, RBM26, RNF20, DHX40
Column: JCB_201910207_TableS1.xlsx-Speckle_ratio_top_250-Gene_names
Caption: was an overlap of 1,620–1,870 identified proteins between paired-replicate nuclear speckle (SC35) TSA-MS experiments (**Table S1**)  provides MS data  Click here for additional data file

Genes (100): RPRD1B, PRPF6, PRPF8, PRP4K, SRSF1, TRA2A, CHERP, PRPF19, PABPN1, ARID1B, SF3B1, LSM2, CRNKL1, AQR, TRA2B, SON, HNRNPH1, SRRM2, MLF2, POLDIP3, RBM27, PUF60, ISY1, ZC3H11A, LUC7L3, WTAP, ERH, U2SURP, SF3A3, XAB2, SRRT, U2AF1, MFAP1, SNW1, CAPRIN1, PRPF38A, RBM25, TFIP11, SRSF7, THOC2, API5, ZC3H14, SNRPA1, PRPF31, DDX41, TCERG1, SF3B2, SRSF9, RBM8A, SF3A1, LARP7, PHPT1, SART1, KHSRP, RBM39, CDC5L, SRRM1, ZNF207, AURKA, RBM15, DDX42, DDX46, DHX15, LUC7L2, SNRNP70, CARM1, BCAS2, RBM17, HNRNPF, RBM10, U2AF2, SF3B3, CCAR1, PRPF3, RNPS1, CDK12, SRSF6, PSMB4, EFTUD2, PRPF40A, CHMP5, POLR2A, CPSF6, PSME3, HNRNPH2, VIRMA, TLE3, ACIN1, CTNNBL1, PRPF4, DDX23, SNRPD3, ALDOC, SMU1, SF3B4, LSM3, SAP18, SAP30BP, SRSF2, RBM26
Column: JCB_201910207_TableS1.xlsx-Top_100_annotated_proteins-Gene_names
Caption: was an overlap of 1,620–1,870 identified proteins between paired-replicate nuclear speckle (SC35) TSA-MS experiments (**Table S1**)  provides MS data  Click here for additional data file

Genes (96): GART, PQBP1, USP42, RAB34, UBAP2, AGL, UBE4B, MRTO4, ZNF608, SPTLC1, PPIL3, SURF4, CREBBP, SKP1, CCNT1, RAMAC, CAPZA2, FLOT1, EIF3B, PPIG, CWC22, HSD17B10, NXN, MED1, DCAKD, EMC7, PAFAH1B1, DLGAP5, NUFIP2, P3H1, PYGB, CUL2, INTS9, TSG101, PDAP1, SNRPB2, DCD, TRIM33, RNPEP, NKRF, RTF1, STAT3, ACADVL, TK1, INF2, DCAF13, MAP1B, NELFA, SLAIN2, GIT1, TIPRL, PSMA4, GPATCH8, SUGT1, NIPBL, CCNL1, SLC25A3, CTBP2, RSBN1L, RBM5, UBA2, CTSB, SMNDC1, STAG2, COTL1, RNF213, SLTM, TWF1, FLII, SUGP1, MAP1A, CDC37, PPP1CC, ZC3H18, MEAF6, ATP5F1B, MTA3, ARID2, METTL3, APRT, GMFB, SCYL1, POLR3C, ATP6V1B2, EIF3K, DCTN3, AKAP8L, CWC15, LACTB, PPIE, GIGYF2, EIF2B2, PITPNB, NHERF1, UBE2S, CDC40
Column: JCB_201910207_TableS1.xlsx-Unique_speckle_proteins-Unnamed_2
Caption: was an overlap of 1,620–1,870 identified proteins between paired-replicate nuclear speckle (SC35) TSA-MS experiments (**Table S1**)  provides MS data  Click here for additional data file

Genes (95): DDX54, WDR36, WDR12, CBX5, WDR43, RPS11, TUBA1A, CNBP, RRP1B, CEBPZ, RPL24, EBNA1BP2, TBL3, PBRM1, PDCD11, HEATR1, ASF1B, RRP12, IMP3, CBX8, NOL6, TOP2B, IPO9, DDX27, SUN2, RRP9, RNF2, SFN, FTSJ3, MKI67, DPY30, RFC3, TNS3, DDX52, AATF, EMG1, NOP2, JUP, ATAD2, MYBBP1A, DDX21, HDGFL2, DDX56, NIFK, SEC23A, GNL3, NAT10, BRIX1, RSL1D1, KRT1, BOP1, RPL18, NOL10, ABLIM1, SEH1L, GNL2, XRCC1, RPL15, NOL11, PELP1, RRP1, HDAC2, IMP4, BMS1, RPF2, PARN, PWP2, GNAI3, AP1G1, KRT2, PFDN2, NSMCE3, RIOX1, UTP18, AURKB, RIF1, GTPBP4, UTP14A, NFKB2, ADRM1, PSMA2, NOC2L, ARCN1, RPL28, POLR1A, NOC3L, RACGAP1, SEC61B, PHB1, LASP1, NSF, NUF2, RPL13, H4C1, DHRS2
Column: JCB_201910207_TableS1.xlsx-Top_100_centromere_ratio-Gene_names
Caption: was an overlap of 1,620–1,870 identified proteins between paired-replicate nuclear speckle (SC35) TSA-MS experiments (**Table S1**)  provides MS data  Click here for additional data file

Genes (271): NRDE2, RAP2B, SSBP1, PSMB7, RPL29, MAGOH, TBC1D10B, PHLDB2, RB1, SDAD1, ATP5PO, CRIP2, ZBTB7A, KMT2A, LRRFIP1, YTHDF1, SMC6, NPM3, SRP19, AP1S2, GSR, TUBA4A, NUDT1, NFATC2IP, MRPL45, CENPT, MTX1, ATP5PD, LIMD1, HPF1, SMYD5, PDE12, RHOG, CENPO, TAF10, NTMT1, MRPS14, DNTTIP1, RAB10, INTS7, NSMCE4A, HDAC1, PELO, RPUSD2, AAAS, MED8, CDC23, SPEN, TRIM21, EFHD2, COL19A1, SSR3, MSH3, CSK, EIF2B1, WRNIP1, ACOX1, PTGES3, MRPL23, TFCP2, SNAPIN, CCDC12, AHCTF1, PHC2, AP1S1, RHOT2, CKB, PSMB1, GAMT, MRGBP, DRAP1, CHMP4B, TAF6L, TENT4B, STAMBP, GDI1, DPYSL4, INTS1, HSPE1, NHLRC2, ASF1A, ZNF787, SPTLC2, FADS2, PLCD3, CENPH, ARVCF, IQSEC3, RAE1, NDN, DR1, OCIAD2, YAF2, SLC39A7, CHCHD6, SENP3, EXOC2, FLAD1, PDRG1, SCARA5, PUM1, SEC11A, HIGD1A, MAGEC1, GEMIN4, UTP11, SETD1A, TACC3, CAMK4, TRIP10, CENPI, FAM120B, LRCH3, TAF5, THAP12, MYL6B, PSMD6, PUS7, SREK1, SSU72, MIF, NUBP2, DYNC2H1, TIGAR, ANKLE2, UFL1, TRPS1, IGBP1, NOC4L, ACTR1B, KIF18B, CDCA2, SRP9, APOL2, AFF4, MTCH2, RAB8A, UTP15, CHD1L, PRKRA, GOLGA2, SPCS2, CHMP6, NCAPH2, MRPL49, PTPN11, LSS, MLLT11, MED22, INPP5F, STXBP3, ASH1L, CENPK, TAGLN3, CENPN, GTF2E1, POLR1G, GSN, MYOF, SMTN, DAP3, SNX1, GYS1, PTRH2, RMP64, CALB2, WNK1, ADH5, DUSP11, CCDC50, ZNF592, CNOT7, ARPC5, GLG1, TSEN34, SIN3B, CUTA, CENPC, DTX3L, COPS7A, TERF2IP, OSBPL11, GPATCH4, BAIAP2L1, LGALS3BP, SLC25A11, OSTC, ITPR3, TLN2, RPRD1A, CS, CD2AP, PPP2R1B, TOLLIP, PFN2, GSK3B, PRKCSH, MRPS31, TNPO3, CYB5B, RAD51C, RECQL5, NIP7, MPG, KRI1, TMSB4X, YEATS4, SEC24B, HMGA2, CENPP, PRC1, MEN1, MALT1, DPM1, GFM1, ABT1, DPP9, NVL, PCBP4, AP3M1, NF1, BABAM1, PMS2, EXOSC5, CENPL, RP9, IDI1, FAR1, PRCC, CSTF2T, MED16, USP19, CENPB, STXBP2, BTF3, COPS9, COPG2, PTPN12, BRIP1, FHL3, TRIM16, ESF1, ZFYVE19, GSTM3, NDUFS3, CRTAP, FDPS, SIRT6, UBXN7, SBNO1, RBM34, SH3KBP1, LSM12, QRICH1, PPIF, GPX1, SHC4, ISOC1, MAK16, AASDHPPT, MRPL39, RFX1, DUS3L, CAVIN2, MAGED1, GNL3L, RPIA, DDX55, MEMO1, ZWINT, XPOT
Column: JCB_201910207_TableS1.xlsx-Unique_Centromere_proteins-Unnamed_2
Caption: was an overlap of 1,620–1,870 identified proteins between paired-replicate nuclear speckle (SC35) TSA-MS experiments (**Table S1**)  provides MS data  Click here for additional data file

Genes (52): TRA2A, SART1, SF3A1, PUF60, ACIN1, ZC3H14, CAPRIN1, RNPS1, WTAP, SRRM2, RBM10, SRSF1, PRP4K, PRPF6, DHX15, RBM27, SRSF2, LUC7L3, VIRMA, SF3A3, TLE3, SAP30BP, PRPF8, RPRD1B, XAB2, SF3B1, SNW1, CDC5L, DDX46, CHERP, LSM3, SON, RBM26, LUC7L2, PRPF38A, SNRPA1, ZNF207, PSME3, SRRM1, RBM8A, SF3B2, SAP18, DDX23, RBM39, RBM25, SRSF7, MFAP1, AURKA, PRPF40A, RBM17, CDK12, PRPF4
Column: JCB_201910207.nxml--Gene_name
Caption: then validated as enriched in nuclear speckles using light microscopy (Saitoh et al., 2004; **Table 1**)  List of the top 52 proteins sorted by SPK-CEN ratioSONSRRM2PRPF40ARBM25ZNF207LUC7L2SRRM1WTAPZC3H14ACIN1SAP18DDX46TRA2ASRSF2DDX23CDK12PRPF4BLUC7L3MFAP1SF3A1SF3B2RBM39RBM10SRSF1RBM26SF3A3RBM8ARBM27PRPF38ASNRPA1PUF60SAP30BPPRPF6RNPS1AURKARBM17LSM3SF3B1RPRD1BCAPRIN1PRPF4CDC5LSRSF7PRPF8SNW1DHX15XAB2TLE3KIAA1429CHERPSART1PSME3

Paper: PMC7480118 (part 2 of 2)
